Paper: PMC6588170
Gene lists read by software from the paper's tables and supplementary files (Rummagene). Names were converted to human gene symbols, whatever the organism studied; row order is not kept.

Column: PATH-247-86-s017.xlsx-Signalling_pathways-The_Iroquois_homeobox_proteins_IRX3_and_IRX5_have_distinct_roles_in_Wilms_tumour_development_and_human_nephrogenesis
Caption: details, see Materials and Methods and supplementary material, Supplementary materials and methods and Table **S7**  Table S7. Nephrogenesis, WNT and Hippo signalling‐related genes  Click here for additional data file
Genes (54): GDNF, TCF21, SIX2, PAPSS2, HOXA1, BMP4, TMSB10, HOXB4, DLL1, CDH4, LHX1, PAX2, CD24, CITED2, PAX8, CITED1, RARA, FGFRL1, CDH6, FGF8, SALL1, NOTCH1, LEF1, NCAM1, CDH1, MME, GREM1, GREB1, EYA1, DKK1, RET, FOXD1, WNT4, ETV5, SIX1, TLX1, OSR1, WNT11, GFRA1, FOXC1, BMP2, WNT9B, SPRY1, WT1, HOXB2, MYC, ETV4, POU3F3, ROBO2, TMEM100, NOTCH2, SEMA3A, FGFR2, PCSK9

Column: PATH-247-86-s017.xlsx-Signalling_pathways-Unnamed_3
Genes (84): WNT4, WNT9A, DVL1, CTNNBIP1, WNT3, TLE1, FGF4, WIF1, DVL2, FRAT1, RHOU, FZD6, APC, CXXC4, FBXW4, WNT16, PYGO1, WNT11, WNT5A, FZD8, FZD7, CTNNB1, TCF7, WNT7A, FOXN1, DIXDC1, DAAM1, WNT8A, SFRP1, WNT3A, AXIN2, MMP7, LEF1, TCF7L1, FRZB, WNT7B, SFRP4, FZD3, CCND1, FZD2, PORCN, WNT6, LRP5, NKD1, PITX2, FZD1, WNT5B, NFATC1, RHOA, CCN4, NLK, FZD9, FZD5, CTBP1, MYC, FOSL1, CCND2, DKK1, WNT2, SOX17, WNT2B, GSK3A, CSNK1A1, MAPK8, PPARD, FZD4, DAB2, BTRC, GSK3B, TLE5, DKK3, PRICKLE1, VANGL2, RUVBL1, AXIN1, WNT1, KREMEN1, FBXW11, JUN, WNT10A, CSNK2A1, EP300, LRP6, BCL9

Column: PATH-247-86-s017.xlsx-Signalling_pathways-Unnamed_6
Genes (75): GPC5, TAOK1, STK4, TSHZ3, CRB2, TEAD3, AMOTL1, MEIS1, DCHS1, LLGL1, HIPK2, CSNK1E, WTIP, HMCN1, WWC1, ACTG1, FJX1, NPHP4, SCRIB, WWTR1, PALS1, TJP2, TP63, DIAPH2, CSNK1D, MOB1B, MAPK10, TEAD4, YWHAZ, CASP3, YWHAE, PARD3, PARD6G, LATS2, LPP, PRKCI, FAT1, CRB1, RASSF4, WNT1, TEAD2, PRKCZ, STK3, SAV1, TSHZ1, AMOTL2, RASSF2, LLGL2, MOB1A, NF2, TSHZ2, DLG1, LIX1L, MPDZ, SMAD1, TAOK3, LATS1, TJP1, TAOK2, ZDHHC18, AMOT, CRB3, YWHAB, AJUBA, DVL2, YWHAQ, FAT4, FAT3, TEAD1, DCHS2, MST1, YAP1, LIMD1, POTEF, FAT2

Column: PATH-247-86-s014.docx-0-Primary_antibody
Caption: about antibodies, their working solutions and procedures can be found in supplementary material, Table **S4**  Table S4. Immunohistochemistry reagent and antibody information  Click here for additional data file
Genes (5): WT1, IRX3, IRX5, CALB1, WNT5A
